Paper: PMC12098050
Gene lists read by software from the paper's tables and supplementary files (Rummagene). Names were converted to human gene symbols, whatever the organism studied; row order is not kept.

Column: fmed-12-1521587.nxml-Table_2-Target
Genes (18): PRLR EGFR ENG TIGIT CD40 DKK1 ERBB2 VTCN1 LILRB2 CD47 TNFRSF10A EPCAM NTN1 CTLA4 MUC16 GAS6 SOST CDH6
